Paper: PMC9886283 (part 174 of 238)
Gene lists read by software from the paper's tables and supplementary files (Rummagene). Names were converted to human gene symbols, whatever the organism studied; row order is not kept.

Column: Table1.XLSX-target_module_dn_symbol-Unnamed_131
Caption: Click here for additional data file
Genes (2478): A2M AAAS AACS AAK1 AAMP AATF ABCC1 ABCE1 ABCF3 ABCG4 ABHD10 ABHD8 ABRAXAS2 ABT1 ACACA ACADVL ACAT1 ACBD3 ACD ACE ACKR3 ACKR4 ACLY ACOT11 ACOT9 ACSF2 ACSL1 ACTB ACTMAP ACTN3 ACTR5 ACYP1 ADA2 ADAM10 ADAM23 ADAM30 ADAMTS1 ADAMTS2 ADAMTS6 ADARB2 ADCY1 ADCY2 ADGRE2 ADGRG1 ADGRG2 ADGRL3 ADH5 ADI1 ADK ADRM1 AFF1 AFG3L2 AFTPH AGAP2 AGPAT4 AGPAT5 AGPS AHI1 AIMP2 AIRIM AJAP1 AK1 AKAP1 AKAP12 AKAP7 AKIRIN1 AKR1A1 AKR1B1 AKR1C3 AKR7A2 AKT3 ALDH18A1 ALDOA ALG13 ALG5 ALMS1 ALOX5AP ALOXE3 ALS2CL AMD1 AMIGO2 AMPH ANAPC1 ANAPC10 ANAPC15 ANGPT2 ANGPTL2 ANKMY1 ANO1 ANO2 ANOS1 ANP32E ANTKMT ANXA1 ANXA7 AP1B1 AP1S2 AP2B1 AP3M2 AP5Z1 APAF1 APBB1 APBB1IP APBB3 APH1A APLP2 APOBEC3G APOBR APOO APP APPBP2 AQP7 AREL1 ARF1 ARF3 ARF4 ARF5 ARFIP2 ARG2 ARHGAP1 ARHGAP17 ARHGAP19 ARHGAP22 ARHGAP33 ARHGDIA ARHGEF15 ARHGEF2 ARHGEF5 ARK2N ARL14 ARL15 ARL2 ARL4A ARL4C ARL5A ARL6IP4 ARL6IP5 ARMCX1 ARMCX4 ARMCX6 ARPC3 ARPC5 ARPC5L ARPP19 ARSB ARSD ASAP3 ASCC1 ASH2L ASIC2 ASL ASMTL ASNSD1 ASPM ASXL2 ATAD2 ATF1 ATG101 ATG2A ATG2B ATG3 ATMIN ATOX1 ATP11B ATP13A3 ATP1A1 ATP1A2 ATP1B1 ATP2B1 ATP2B3 ATP5F1C ATP5F1D ATP5IF1 ATP5MC2 ATP5MC3 ATP5MG ATP5PF ATP6V0B ATP6V0E1 ATP6V1C1 ATP6V1D ATP7A ATXN10 ATXN7L3B AURKA AURKAIP1 AVPR1A AXL AZGP1 B2M B3GALT4 B3GAT3 B3GNT3 B4GALT5 B4GALT7 B4GAT1 BAAT BACE2 BACH1 BACH2 BAD BANF1 BAP1 BASP1 BATF3 BBIP1 BCAM BCL2L10 BCL2L13 BCL2L2 BCL7B BCL9 BCOR BDH2 BECN1 BET1L BEX3 BFSP1 BIK BIN1 BIN3 BLMH BLNK BMP2K BMPR1A BMS1 BNIP2 BNIP3L BOP1 BRD4 BRD7 BRD8 BRF1 BRSK2 BRWD1 BST2 BTG3 BUB1 BUB1B BUB3 BUD23 BUD31 C11orf24 C11orf58 C14orf93 C1QBP C1R C1orf174 C1orf50 C2 C2CD3 C2CD5 C2orf68 C3orf18 C8orf33 CA12 CA14 CA5B CAAP1 CAB39 CAB39L CACFD1 CACNA1C CACNA2D3 CACNG2 CAD CADM1 CADM4 CALB1 CALB2 CALCOCO1 CALM3 CALU CAMK4 CAMKV CAMP CAMSAP2 CANT1 CAP1 CAPN1 CAPN2 CAPNS1 CAPZA2 CAPZB CARD9 CARHSP1 CASC3 CASD1 CASK CASP7 CASQ1 CASS4 CAVIN1 CBFB CBR3 CBX7 CCDC28A CCDC59 CCDC85B CCL11 CCL4 CCN2 CCNA2 CCNB1IP1 CCNB2 CCND1 CCNE1 CCNF CCNI CCNJL CCP110 CCPG1 CCR4 CCSER2 CCT3 CCT4 CCT5 CCT6A CCT7 CD151 CD160 CD200 CD28 CD300C CD9 CDA CDC123 CDC20 CDC23 CDC25B CDC34 CDC42 CDC42BPA CDC42EP1 CDC42EP4 CDC45 CDC50A CDC5L CDC6 CDC7 CDCA4 CDCA8 CDCP1 CDH13 CDH15 CDH2 CDH20 CDH5 CDK14 CDK19 CDK2 CDK3 CDKL3 CDKN1A CDKN2A CDKN2D CDKN3 CDR2L CDT1 CEBPA CEBPB CEBPD CELSR2 CEMIP2 CEND1 CENPA CENPF CENPI CENPN CEP15 CEP295 CEP76 CETN2 CETN3 CETP CFAP20 CFAP410 CFAP46 CFAP74 CHAC1 CHCHD7 CHD5 CHEK2 CHKB CHL1 CHM CHMP4A CHMP6 CHMP7 CHP2 CHPF2 CHPT1 CHSY1 CIDEA CIRBP CIRSR CIT CITED1 CIZ1 CKAP4 CKAP5 CKLF CKS1B CLCA2 CLCA4 CLCC1 CLCN2 CLEC10A CLEC1A CLIC4 CLN8 CLPTM1 CLTA CLTB CLTCL1 CLU CLUL1 CMA1 CMPK1 CMTM6 CNDP2 CNIH3 CNKSR2 CNN2 CNNM2 CNNM4 CNOT2 CNOT7 CNP CNR2 CNTLN COA1 COG4 COL15A1 COL18A1 COL4A5 COL5A2 COL9A1 COLQ COMMD3 COMMD4 COPB2 COPG1 COPS3 COPS8 CORT COTL1 COX15 COX4I1 COX5B COX6B1 COX7A1 COX7A2 COX8A COXFA4 COXFA4L2 CPPED1 CPTP CRABP2 CRB1 CRBN CREB3 CREB5 CRELD2 CRHR1 CRK CROCC CRTAM CRTC1 CRYL1 CRYM CRYZ CSE1L CSF2 CSNK1A1 CSNK2A2 CSPG4 CSRP1 CSTF2T CTC1 CTLA4 CTNND1 CTNND2 CTPS1 CTPS2 CTSB CTSL CTSS CTSZ CTTN CUEDC2 CUL1 CUTA CUTC CXCL10 CXCL2 CYB5B CYBA CYCS CYFIP1 CYFIP2 CYP19A1 CYP3A5 CYP51A1 CYP7B1 CYTH4 DAG1 DALRD3 DARS1 DAZAP1 DBF4 DBN1 DBR1 DCAF15 DCAF16 DCAF4 DCHS1 DCK DCLK2 DCLRE1A DCPS DCTN1 DCTN2 DCTN3 DCTN5 DCTPP1 DCXR DDAH2 DDB1 DDRGK1 DDT DDX1 DDX11 DDX19A DDX46 DDX49 DDX50 DELE1 DENND3 DENR DEPDC5 DERA DESI2 DGKQ DHCR7 DHPS DHRS1 DHRS11 DHRS7 DHX15 DHX35 DHX58 DIAPH2 DIP2A DIP2C DIPK1A DKC1 DKK1 DLD DLEC1 DLG3 DLGAP1 DLL3 DLX5 DMPK DNAAF2 DNAJA1 DNAJA3 DNAJB1 DNAJB2 DNAJC11 DNAJC17 DNAJC2 DNAJC28 DNAJC7 DNAJC9 DNALI1 DNASE1L1 DNM1L DNMBP DNMT3A DOC2A DOCK2 DOCK4 DOCK9 DOLK DOP1A DPF2 DPH2 DRC11 DRC4 DSCC1 DSG2 DSTN DTL DTNB DTYMK DUOX1 DUSP11 DUSP3 DUSP4 DYNC1I2 DYNC1LI1 DYNC2I1 DYNLL1 DYNLT3 DYRK1A DYRK1B E2F4 E4F1 EBAG9 EBNA1BP2 EBP ECD ECHDC1 ECHS1 ECI1 ECI2 EDC4 EDEM1 EDF1 EEF1A1 EEF1A2 EEF1D EFCAB11 EFCAB14 EFCC1 EFEMP2 EFHD1 EFHD2 EFNA1 EFNB1 EFR3B EGFL6 EGLN3 EHBP1 EIF1 EIF1AX EIF2S3 EIF3B EIF3E EIF3L EIF4A1 EIF4B EIF4EBP1 EIF4G3 EIF5 ELAC2 ELAPOR1 ELAVL2 ELAVL4 ELF1 ELF5 ELK3 ELOVL4 ELP5 EMC6 EMC8 EMD EMP2 EMX2 ENDOG ENOPH1 ENSA ENTPD1 ENTR1 ENTREP2 ENTREP3 EOLA2 EPB41L5 EPN3 EPOR EPS8 EPS8L2 ERAL1 ERBB4 ERGIC2 ERH ERICH1 ERMAP ERN1 ERO1A ERO1B ESM1 ESRRG ETF1 ETFB ETFDH ETS1 EVA1B EVI2A EXO1 EXOG EXOSC8 EXPH5 EXTL2 EYA4 EZH1 EZH2 F12 F2R FAAP100 FABP5 FADS1 FAH FAHD2A FAM163A FAM168A FAM174B FAM216A FAM32A FAM8A1 FANCA FANCI FASTKD1 FASTKD4 FAT4 FBLN1 FBXL18 FBXO40 FBXO5 FBXO7 FBXO9 FBXW11 FBXW4 FCGRT FCRL2 FDFT1 FDX1 FECH FEN1 FER FEZ1 FEZ2 FEZF2 FFAR3 FGD6 FGF12 FGL2 FGR FHL5 FILIP1L FKBP14 FKBP1A FKBP2 FKBP3 FKBP4 FKBP5 FKBP8 FLNB FLNC FLOT1 FLOT2 FLT3LG FMO4 FOSL1 FOXM1 FOXO4 FOXRED2 FPGT FPR3 FRAT1 FSCN1 FSTL3 FTSJ1 FUT1 FUT3 FUT6 FXN FXR2 FXYD1 FXYD5 FZD9 G3BP1 G3BP2 GAA GAB1 GAB2 GABPA GABPB1 GABRG3 GADD45A GAGE1 GAL3ST4 GALK2 GALNT11 GANAB GAS6 GATAD1 GATD3 GBE1 GBX2 GCA GCFC2 GCK GCLM GCN1 GCNT3 GDAP1 GDAP1L1 GDAP2 GDE1 GDF15 GDI2 GDPD2 GDPD3 GET3 GFER GFPT2 GFUS GGCT GGT1 GINS1 GINS2 GIT1 GJA1 GJA5 GJB1 GJB3 GJC1 GK3 GLB1 GLO1 GLOD4 GLRX3 GLRX5 GLS GLTP GLUD2 GLYR1 GMFG GMIP GMNN GMPPA GNA11 GNAI2 GNAS GNB1L GNB2 GNG10 GNG5 GNL2 GNPDA1 GNPTAB GOLGA3 GOLGA7 GOLPH3L GON4L GP5 GPAA1 GPC1 GPC4 GPD1 GPLD1 GPN1 GPNMB GPR132 GPR135 GPR143 GPR157 GPR183 GPR22 GPR85 GPRASP1 GPS1 GRAMD1B GRAP GREM1 GRHPR GRIA2 GRIA4 GRIK1 GRIN1 GRK3 GRK6 GRM1 GRN GRP GSDMB GSE1 GSN GSS GSTA3 GSTA4 GSTK1 GSTM3 GTF2B GTF2E2 GTF2H5 GTF3C5 GTSE1 GYG1 GYG2 GYS1 GZMK H2AC13 H2AX H2BC12 HAAO HACD1 HACD3 HADH HADHA HAPLN2 HARS1 HAS1 HAS2 HAT1 HBP1 HBQ1 HDAC2 HDAC6 HECTD3 HERC3 HEY2 HGH1 HHEX HIC2 HIF1A HIGD2A HIP1 HIRA HJURP HK1 HK3 HLA-DMB HLTF HMG20B HMGB2 HMGCS1 HMOX1 HNRNPA3 HNRNPAB HNRNPC HNRNPD HNRNPDL HNRNPF HNRNPH3 HNRNPK HNRNPM HNRNPUL1 HOXA10 HOXB2 HOXC11 HOXD9 HPCAL4 HPRT1 HPS1 HPS4 HRC HRH1 HRH3 HSBP1 HSD17B10 HSD17B14 HSF2 HSP90AA1 HSP90B1 HSPA14 HSPA1A HSPA4 HSPA4L HSPA8 HSPA9 HSPB1 HSPE1 HTATIP2 HTATSF1 HTR1E HUWE1 HYAL4 HYI IARS1 IARS2 ICAM2 ICE1 IDH3B IDI1 IDS IDUA IER2 IFI16 IFI27 IFI35 IFIT2 IFNGR1 IFRD2 IFT22 IFT25 IFT52 IGF2R IGFBP3 IGFBP4 IGSF9B IKBKB IKBKE IKZF3 IL11RA IL1B IL22RA1 IL24 IL36R IL36RN IL6ST ILK ILRUN IMP3 IMPDH1 IMPDH2 INAVA INF2 INHBA INPP1 INPP5A INPP5J INSM1 INTS13 INTS3 INTS7 IPO8 IQCK IRAG2 IRF5 IRS1 ISOC2 ITCH ITFG1 ITGAE ITGAM ITGAX ITGB1 ITGB1BP1 ITGB5 ITIH2 ITPK1 ITPKB ITPKC ITPR3 ITSN2 JADE1 JARID2 JCAD JHY JPT1 KALRN KANK2 KANK3 KANSL1L KARS1 KAT6A KAT8 KATNIP KCNAB1 KCND1 KCNH2 KCNH6 KCNIP2 KCNJ8 KCNJ9 KCNK2 KCNMB3 KCNMB4 KCNN2 KCNQ1 KCNS3 KCNV1 KCTD14 KCTD15 KDELR2 KDM2A KDM3A KDM5C KDR KHDRBS1 KIAA0040 KIAA0586 KIAA0930 KIDINS220 KIF15 KIF20A KIF22 KIF23 KIF2C KIF3B KIF3C KIF5C KIFBP KIFC1 KIRREL1 KITLG KLF10 KLF2 KLF5 KLHDC8A KLHL25 KLHL3 KLK7 KLKB1 KLRD1 KNL1 KNTC1 KPNA2 KPNA3 KRR1 KRT10 KRT18 KRT23 KRT32 KRT7 KTN1 KYAT1 LACTB2 LAIR1 LAMC1 LAMC3 LAMTOR5 LANCL2 LARP1 LARP4 LARP6 LARP7 LARS1 LAT2 LATS1 LBH LBR LDHB LFNG LGALS1 LGALS3BP LGALS9 LIFR LIG1 LILRB5 LIMD1 LIN37 LITAF LMAN2L LMF2 LMNB1 LMNB2 LMTK2 LOXL1 LPAR3 LPAR6 LPGAT1 LRBA LRP1 LRP10 LRP1B LRP8 LRPAP1 LRRC14 LRRC20 LRRC41 LRRN2 LRRTM4 LSM2 LSM3 LSM4 LSM5 LSM7 LSM8 LSR LTB4R LTBP3 LTBP4 LUC7L2 LY6E LYPLA1 LYRM1 LZTFL1 MACROD1 MAD2L1 MAFF MAGED1 MAGED2 MAGI2 MAGOH MAK16 MALT1 MAML1 MAMLD1 MAN2B1 MANSC1 MAP2 MAP2K2 MAP2K3 MAP2K5 MAP2K7 MAP3K11 MAP3K12 MAP3K3 MAP3K5 MAP3K7CL MAPK1 MAPK13 MAPK6 MAPK8IP2 MAPK8IP3 MAPKAPK2 MAPKAPK3 MARCKSL1 MAT2B MATK MATN2 MAU2 MC4R MCCC1 MCM10 MCM2 MCM3 MCM4 MCM7 MCOLN3 MCRS1 MDH1 ME1 ME2 MECP2 MED1 MED20 MEGF6 MEGF8 MELK MERTK MEST MET METAP1 METTL17 METTL4 METTL5 MFAP1 MFN2 MFSD6 MGAT4C MGST3 MICAL2 MICALL1 MID2 MIF MILR1 MINAR1 MINDY2 MINPP1 MIOS MIS12 MIS18A MKNK1 MKRN2 MLEC MLX MMP19 MMP24 MMP27 MMRN2 MMUT MOB3B MOBP MOCS3 MOGS MORC4 MPDU1 MPHOSPH10 MPHOSPH6 MPI MPP2 MPPED2 MPZL1 MRGBP MRPL12 MRPL13 MRPL15 MRPL17 MRPL2 MRPL20 MRPL23 MRPL24 MRPL3 MRPL33 MRPL39 MRPL40 MRPL46 MRPL49 MRPL58 MRPL9 MRPS12 MRPS16 MRPS18A MRPS2 MRPS22 MRPS27 MRPS33 MRPS34 MRPS7 MS4A2 MS4A4A MSH6 MSL1 MSRB2 MST1R MT1M MTCL1 MTERF3 MTERF4 MTFR1 MTHFD1 MTHFD2 MTMR14 MTMR4 MTRF1 MYBPH MYCBP MYCT1 MYDGF MYH11 MYL6 MYO6 MYO9A MYOF MZB1 MZT2A N4BP1 N4BP2L2 NAA35 NAA40 NAB2 NACAD NAGLU NAP1L1 NAP1L4 NCAM1 NCAPD3 NCAPG NCAPG2 NCBP2 NCF4 NCK2 NCOA2 NCOR1 NCS1 NDC1 NDFIP1 NDN NDRG3 NDST3 NDUFA1 NDUFA3 NDUFB11 NDUFB7 NDUFC1 NDUFS6 NDUFV1 NDUFV2 NEIL3 NEK1 NEK11 NELFB NENF NFATC4 NFIL3 NFKBIE NFKBIL1 NFU1 NGDN NHP2 NIF3L1 NIP7 NIPA2 NIPSNAP1 NIPSNAP2 NIT1 NIT2 NKX2-2 NLE1 NLGN3 NLK NLRP3 NME4 NME7 NMI NMT1 NMU NNAT NOAZFP NOC3L NOCT NOD1 NOL9 NOLC1 NONO NOP14 NOP2 NOP56 NOTCH2 NPC1 NPC2 NPEPPS NPIPA1 NPIPB3 NPLOC4 NPM3 NPRL2 NPY NQO1 NR0B2 NR2F1 NRAS NRBF2 NRCAM NRDE2 NRSN2 NRXN3 NSA2 NSD3 NSFL1C NT5C NT5E NTAN1 NUCKS1 NUCLEOLIN NUDCD3 NUDT1 NUDT2 NUDT4 NUP155 NUP160 NUP188 NUP37 NUP54 NUP62 NUP85 NUP88 NUSAP1 NVL ODC1 ODF2 OGDHL OGT OLA1 OLFML2A OMD OPLAH OPTN OR10H3 OR12D2 OR12D3 ORAI2 ORC5 ORMDL2 OS9 OSBP2 OSBPL10 OSBPL11 OTUB2 OTUD4 OVOL1 OXSM OXTR P2RX7 P2RY14 P2RY2 PABPC1 PACC1 PACRG PACS1 PAF1 PAFAH1B3 PAFAH2 PAICS PAK1IP1 PAK4 PAK5 PAN2 PAPOLG PAPSS1 PARL PARP1 PARP11 PARP12 PARP2 PAWR PBK PBX1 PBX3 PCBD1 PCCB PCDH17 PCDH9 PCDHA9 PCDHB6 PCGF2 PCIF1 PCLAF PCMTD2 PCNA PCNX1 PCOLCE PCOLCE2 PCSK2 PCSK6 PDE1B PDE5A PDE9A PDHB PDHX PDIA4 PDK2 PDLIM2 PDPR PDS5A PDYN PDZD7 PDZD8 PDZRN3 PEBP1 PEG10 PELO PEMT PENK PER2 PER3 PES1 PEX26 PEX3 PEX5L PFAS PFDN2 PFKFB2 PFKFB4 PFKL PFN1 PFN2 PGAM1 PGAP1 PGD PGK1 PGLS PGM5 PGPEP1 PGRMC1 PHB1 PHGDH PHTF2 PI4K2A PI4KB PIGF PIGL PIGP PIK3C2A PIK3C2B PIK3CD PIN1 PIP4K2A PIP4K2C PIP5K1C PITRM1 PKM PKMYT1 PKN1 PKNOX1 PKP4 PLA2G3 PLA2G5 PLA2R1 PLAAT4 PLCB4 PLCD1 PLCH1 PLCH2 PLD3 PLEC PLEKHA5 PLEKHB2 PLEKHM1 PLEKHO2 PLGRKT PLK1 PLK2 PLOD1 PLP2 PLVAP PLXNA3 PLXNB1 PLXNB3 PMF1 PMP2 PMPCA PMVK PNISR PNMA2 PNP PNRC1 POLA2 POLE POLE2 POLE3 POLG POLQ POLR2B POLR2F POLR2I POLR2L POLR3K POMP PON3 POP4 POP5 POPDC2 PPARGC1A PPDPF PPIA PPIC PPIE PPIH PPP1CA PPP1CC PPP1R12B PPP1R13B PPP1R15A PPP1R16B PPP1R2 PPP1R37 PPP1R8 PPP2R2A PPP2R3A PPP2R3C PPP2R5B PPP2R5D PPP2R5E PPP3CA PPP3CC PPP4R2 PPP6R3 PRAF2 PRC1 PRDM10 PRDM5 PRDX1 PRDX2 PRDX3 PRELID3A PRIM1 PRKACA PRKAG1 PRKAR1B PRKCA PRKDC PRKG1 PRKX PRMT1 PRMT5 PRORP PROS1 PROZ PRPF18 PRPF4 PRPSAP2 PRR7 PRRC2A PRRG1 PRSS12 PRSS16 PRSS22 PRSS23 PSAP PSAT1 PSD PSMA3 PSMA4 PSMA7 PSMB1 PSMB10 PSMB3 PSMB6 PSMB8 PSMC6 PSMD13 PSMD2 PSMD4 PSMD8 PSME1 PSME2 PSMF1 PSMG1 PSTPIP2 PTAFR PTDSS1 PTGES3 PTGS1 PTK2 PTOV1 PTPN11 PTPN12 PTPN13 PTPRA PTPRC PTPRN PTPRO PTPRR PTX3 PUF60 PUM2 PWP1 PXMP2 PYCR1 PYCR3 PYGL PYGO1 QDPR QRICH1 R3HCC1 R3HCC1L R3HDM2 RAB11B RAB15 RAB17 RAB1B RAB3GAP2 RAB5IF RABEPK RABGAP1 RABL3 RACGAP1 RAE1 RALBP1 RALGAPB RAMP2 RAN RANBP2 RANBP6 RAP1B RAP2C RAPGEF2 RAPGEF3 RAPGEFL1 RARA RARG RARS1 RASA2 RASGRP3 RASL10A RB1CC1 RBBP4 RBBP7 RBFOX2 RBM14 RBM23 RBM34 RBM41 RBM42 RCAN2 RCBTB2 RCN1 RECQL4 REEP2 REEP4 REEP5 RELA RETREG3 REV3L RFC2 RFC3 RFC4 RFK RFNG RFX2 RFXAP RGCC RGP1 RGS14 RHEB RHOA RHOF RHOT2 RIBC2 RIMS1 RIMS3 RIOK3 RLN2 RMI1 RNASE1 RNF115 RNF7 RNFT2 RNPEPL1 RPA1 RPA4 RPAP1 RPAP2 RPGRIP1L RPH3AL RPIA RPL13 RPL14 RPL18 RPL19 RPL22 RPL23A RPL26L1 RPL27A RPL29 RPL3 RPL30 RPL31 RPL32 RPL35 RPL35A RPL36 RPL36AL RPL37A RPL4 RPL7A RPLP1 RPLP2 RPN1 RPP30 RPP40 RPRD1A RPRM RPS12 RPS15A RPS17 RPS19 RPS20 RPS23 RPS24 RPS27 RPS27A RPS27L RPS3 RPS3A RPS6KA1 RPS6KA3 RPS7 RPS8 RPSA RRAGC RRAS2 RRM1 RRM2 RRP15 RRP1B RRP7A RSPH14 RSRC1 RTCB RTF2 RTN3 RTN4 RTRAF RUNDC3A RUSC2 RUVBL1 RUVBL2 RWDD1 RYK S100A11 S100A13 S100A2 S100A4 S100A5 S100A6 S100A8 S1PR5 SAC3D1 SACM1L SACS SAMHD1 SBF1 SBSPON SCAF8 SCAND1 SCAP SCAPER SCCPDH SCG2 SCGB1D2 SCN2B SCN3A SCN3B SCN4A SCN8A SCNN1A SCNN1D SCRIB SCRN1 SDC3 SDCBP SDF2L1 SDHB SEC11A SEC13 SEC14L1 SEC14L5 SEC22A SEC23A SEC24A SEC31A SEC61A1 SEC61G SECISBP2L SEL1L SEL1L3 SEMA3B SEMA4D SEMA6B SEPHS1 SEPHS2 SERINC3 SERPINA5 SERPINB13 SERPINB8 SERPINE2 SERTAD3 SETD6 SEZ6L SEZ6L2 SF3B1 SF3B2 SF3B5 SFMBT1 SFPQ SFXN3 SGCB SGSM2 SH2D2A SH2D3A SH3BP2 SH3GL3 SH3TC1 SH3TC2 SH3YL1 SHB SHCBP1 SHLD2 SHMT1 SHOC2 SIPA1L1 SIT1 SKIC2 SKP2 SLAMF1 SLAMF8 SLBP SLC11A1 SLC12A7 SLC14A1 SLC14A2 SLC16A1 SLC16A4 SLC20A1 SLC22A3 SLC24A1 SLC24A2 SLC25A10 SLC25A11 SLC25A15 SLC25A22 SLC25A28 SLC25A3 SLC25A44 SLC27A3 SLC27A5 SLC27A6 SLC29A2 SLC29A3 SLC2A11 SLC2A6 SLC30A9 SLC35A5 SLC35B1 SLC35E1 SLC35E2B SLC36A1 SLC37A4 SLC38A1 SLC38A6 SLC39A1 SLC39A4 SLC43A3 SLC52A1 SLC66A2 SLC68A1 SLC6A1 SLC6A8 SLC7A11 SLC7A4 SLC7A5 SLC7A7 SLC9A8 SLCO1A2 SLCO4A1 SLIRP SLK SLTM SMAGP SMARCA4 SMARCD2 SMARCD3 SMARCE1 SMC4 SMG1 SMG8 SMG9 SMPD2 SMPDL3A SMPDL3B SMS SMYD5 SNF8 SNRNP200 SNRNP70 SNRPA SNRPD3 SNRPE SNRPF SNRPG SNU13 SNUPN SNW1 SNX10 SNX17 SNX2 SNX24 SNX4 SNX5 SNX6 SOCS2 SOCS7 SOD1 SORD SORL1 SORT1 SOWAHC SOX13 SOX15 SOX21 SOX3 SOX4 SP1 SP3 SP4 SPAG5 SPAG9 SPATA2 SPATA7 SPATS2L SPIDR SPON2 SPOP SPR SPRING1 SPRY2 SPSB1 SPTAN1 SPTBN2 SPTBN4 SPTLC2 SQLE SQSTM1 SRD5A1 SRGAP3 SRGN SRM SRP54 SRPRB SRRD SRRM1 SRSF11 SRSF3 SRSF6 SRSF7 SS18L2 SSB SSR2 SSX7 ST13 ST7 ST8SIA3 STAG2 STAMBP STARD7 STAT2 STAT4 STEEP1 STIL STK17A STK25 STK38L STMN2 STOM STOML2 STRN STRN4 STT3A STUB1 STX10 STX4 STXBP1 STXBP2 STYK1 SUB1 SUCLA2 SUCO SUMO1 SUPT20H SUPT3H SUPT7L SUPV3L1 SUV39H1 SYBU SYNCRIP SYNDIG1 SYNRG SYP SYPL1 SYT13 SYT17 SYT5 SZT2 TAB2 TACC1 TACC3 TAF1D TAF5 TAF5L TAF9 TAGLN TALDO1 TARBP2 TAS2R16 TBC1D17 TBC1D2B TBC1D5 TBC1D8 TBCA TBP TBPL1 TBR1 TBX19 TBX6 TCEA2 TCEAL4 TCERG1 TCF7 TCF7L2 TCP1 TDP1 TDRKH TECPR2 TECR TEDC2 TEF TEFM TELO2 TENT5A TERF1 TESC TESK1 TET3 TEX10 TEX14 TFB2M TFDP2 TFG TGFB1I1 TGM2 THAP11 THAP3 THAP7 THOC1 THOC7 THRAP3 TIAL1 TIGAR TIMM17B TIMM8A TIMM9 TIMP1 TJAP1 TKT TLE1 TLE3 TLE4 TLL2 TM2D1 TM2D3 TM9SF2 TMBIM6 TMCO1 TMCO6 TMED1 TMED10 TMED2 TMEM106C TMEM11 TMEM120B TMEM134 TMEM147 TMEM14A TMEM14B TMEM151B TMEM158 TMEM160 TMEM164 TMEM187 TMEM204 TMEM222 TMEM254 TMEM258 TMEM259 TMEM33 TMEM39A TMEM39B TMEM45A TMEM53 TMEM59 TMEM62 TMEM87A TMEM97 TMF1 TMOD3 TMPO TMX1 TNFAIP2 TNFRSF10D TNFRSF11B TNFRSF21 TNFSF10 TNKS TNKS2 TNN TNNI3K TNPO2 TNXB TOM1L1 TOMM22 TOMM34 TOMM40 TOP1 TOP2A TOR1A TOR1B TP53AIP1 TP73 TPI1 TPRKB TPSB2 TPST1 TRA2A TRAF1 TRAF2 TRAF3IP3 TRAF5 TRAK2 TRAM2 TRAPPC13 TRAPPC3 TRDMT1 TREM2 TREX2 TRIAP1 TRIB1 TRIB3 TRIM15 TRIM28 TRIM46 TRIM52 TRIM8 TRIO TRIP10 TRIP12 TRMT112 TRMT13 TRMT2A TRMT61A TRNAU1AP TROAP TRPC4 TRPM2 TSKU TSPAN15 TSPAN3 TSPAN32 TSPAN4 TSPAN6 TSPYL5 TSR1 TSR2 TTC27 TTC31 TTC38 TTLL5 TUBB TUBB4B TUBD1 TUBG1 TUBGCP4 TUFM TUT4 TXLNA TXNDC9 TXNL4A TXNRD1 TYMS TYRO3 TYRP1 U2AF1 UBA2 UBA3 UBA7 UBE2B UBE2C UBE2D2 UBE2D4 UBE2E1 UBE2J1 UBE2M UBE2O UBE2Q1 UBE2S UBE3C UBE4A UBL4A UBR2 UBR7 UBXN1 UBXN2B UCHL1 UCK2 UCP3 UGCG UGP2 UMPS UNC119B UNC13B UNC5B UPF3B UQCR10 UQCRC1 URGCP URM1 USF2 USO1 USP12 USP15 USP2 USP22 USP33 USP4 USP7 USP8 UST UXT VAMP8 VAPB VARS1 VAT1 VCP VDAC1 VEGFA VGLL3 VGLL4 VIPAS39 VNN2 VOPP1 VPS13D VPS16 VPS26A VPS4A VPS54 VPS9D1 VTI1B VTN VWA5A WAC WASL WBP1L WBP2 WDR1 WDR11 WDR12 WDR19 WDR26 WDR59 WDR6 WHR1 WHRN WIPF2 WIZ WLS WNT11 WNT4 WNT6 WRAP53 WTAP WWC1 WWC2 XDH XPC XPO1 XPO4 XPO6 XRCC1 XRCC5 YBX3 YIF1A YKT6 YLPM1 YOD1 YTHDF1 YTHDF2 YWHAB YWHAQ YY1AP1 ZBED8 ZBTB11 ZBTB33 ZBTB38 ZC3H11A ZC3H7B ZC3HAV1 ZCCHC8 ZDHHC13 ZDHHC7 ZFAND5 ZFP2 ZFP36L2 ZFR ZFR2 ZFTRAF1 ZFYVE26 ZKSCAN4 ZKSCAN8 ZMAT3 ZMIZ1 ZMYM2 ZMYM5 ZNF106 ZNF112 ZNF117 ZNF165 ZNF189 ZNF195 ZNF202 ZNF215 ZNF22 ZNF222 ZNF224 ZNF227 ZNF235 ZNF250 ZNF280B ZNF32 ZNF35 ZNF395 ZNF428 ZNF451 ZNF484 ZNF536 ZNF614 ZNF652 ZNF654 ZNF669 ZNF688 ZNF710 ZNF74 ZNF750 ZNF75D ZNF768 ZNF804A ZNF93 ZNHIT3 ZSCAN31 ZSWIM1 ZSWIM8 ZWINT
